Paper: PMC11960548
Gene lists read by software from the paper's tables and supplementary files (Rummagene). Names were converted to human gene symbols, whatever the organism studied; row order is not kept.

Column: mmc3.xlsx-Sheet1-Table_S14_Differential_expression_analysis_between_the_mutant_and_normal_CD4T_cells_related_to_Figure_5
Genes (174): IFNAR2, CCT8, PICALM, RPL10, SCAF4, RPS23, GNLY, ERN1, OAS2, EEF1B2, RPL12, RPS19, RPL17, EEF1G, RPL26, TMEM50B, RPS12, UBASH3A, MT-ND2, RPL19, USP25, DNAJB12, MT-ND1, LTN1, PSMG1, CST7, ID2, PTTG1IP, EEF1A1, RPS21, MAL, CMPK2, RPL11, RPS18, NOP53, PAXBP1, PLSCR1, ZFPL1, RPL36, ATP5PF, NDUFV3, APP, RPS15, RPL41, SOD1, CFAP298, LTB, EIF3D, C12orf75, MX2, RPL24, SLC16A7, SYNE1, PFKL, LDHB, RPL30, RPL18, PRMT2, USP16, RPL13, RPL35A, TIAM1, OTULINL, TPT1, PARP15, CRYZL1, UPF3A, RPSA, MRPS6, RPL29, CFAP410, RSL1D1, IL10RB, CISH, ATR, TYMP, CSTB, ZBP1, SNAP29, FXYD7, UBE2G2, RPS25, RPS13, RPS3, RPL21, RPL34, PIGP, RPS2, RPL3, PPP1R12A, RPLP1, RPS10-NUDT3, MCM3AP, CD40LG, NKG7, RPS28, YBEY, STAT2, RPL5, RPL32, FAM217B, RPS3A, FLNA, AP3M2, PTGER2, ATP5PO, RPL14, RPL6, RPS14, RPS6, SOCS3, BRWD1, MRPL39, FHL1, TRAPPC10, RPS27, DNAJC19, MORC3, SPATA13, SBNO1, RPS15A, RPL31, RPL9, APOBEC3C, CFH, IL7R, GZMM, SNX9, HMGN1, RRP1B, RPL8, CISD3, GART, MMS19, RPS5, VPS26C, DIP2A, RPS8, HLA-DPA1, SON, ITGB2, LSR, SPATC1L, RPS7, OAS1, SYNE2, CNTRL, PCYT2, CRIP2, SUMO3, GZMH, CXCR4, RPL4, RPL39, RPS27A, SAMD9, RPL22, PRF1, APOBEC3G, MX1, SAMSN1, DYRK1A, IFNAR1, RPS16, TTC3, RPL18A, SLAMF6, CBR1, TOB1, RPLP2, COMMD6, RPS4X, C21orf91, DPP4
